Paper: PMC7311641
Gene lists read by software from the paper's tables and supplementary files (Rummagene). Names were converted to human gene symbols, whatever the organism studied; row order is not kept.

Column: fcell-08-00486.nxml--HDAC
Caption: 2016, Figure 3C. Thus, HDAC2-binding of CAGE can regulate the response to BRAF/MEK inhibitors. **Table 1**  Summary of functions of HDACsHDAC2HDAC3HDAC5HDAC6HDAC7HDAC8HDAC9HDAC10
Genes (8): HDAC10, HDAC2, HDAC3, HDAC5, HDAC6, HDAC7, HDAC8, HDAC9
